Paper: PMC9673907
Source: Rummagene, which extracts columns of genes from supplementary tables. Genes are given as human symbols even where the study used another organism, and not in the table's order.

Column: Table_2.XLS-diff-Nine_different_genes
Caption: ≥ 1 and p < 0.05. In total, nine differentially expressed genes were identified (**Supplementary Table S2**)  Click here for additional data file
Genes (9): ALDH1B1, ASMT, CYP1A1, DDC, IDO1, IL4I1, INMT, OGDHL, TPH2
